Gene lists read by software from the paper's tables and supplementary files (Rummagene). Names were converted to human gene symbols, whatever the organism studied; row order is not kept.

Genes (12): DUSP2 DUSP6 PTP4A2 PTPN13 PTPN2 PTPN3 PTPN9 PTPRA PTPRE PTPRF PTPRK PTPRR
Column: elife06156.pdf-384-PTPN13

Genes (11): DUSP6 PTP4A1 PTP4A2 PTP4A3 PTPN1 PTPN11 PTPN12 PTPN14 PTPN18 PTPRJ PTPRM
Column: elife06156.pdf-385-PTP4A2

Paper: PMC4384751
